Paper: PMC8789477
Source: Rummagene, which extracts columns of genes from supplementary tables. Genes are given as human symbols even where the study used another organism, and not in the table's order.

Column: 2035808.f1.docx-0-Genes
Caption: Table S1. Pyroptosis-related genes. Table S2. Pyroptosis-related genes difference. Table S3. Pyroptosis-related lncRNA geneCoef. Table S4. Immune correlation result. Supplementary Figure 1. Consensus clustering of the tumourous cohort from TCGA based on differentially expressed pyroptosis-related lncRNAs. (A) Consensus clustering distribution function (CDF) for k = 2 to 9, (B) area under CDF curve increment for k = 2 to 9, and (C) tracking plot for k = 2 to 9. Supplementary Figure 2. LASSO regression analysis was used to identify nine pyroptosis-related lncRNAs. (A) The pyroptosis-related lncRNAs' LASSO coefficient profiles and (B) the LASSO regression model demonstrated partial likelihood deviance of various numbers of variables  Click here for additional data file
Genes (51): GSDMB IL1B PJVK CASP8 NLRP6 CASP6 IL1A CASP3 GSDME CASP5 CHMP2A IRF1 NLRP2 GSDMA NOD2 AIM2 CHMP6 BAK1 CHMP4B CHMP3 NLRC4 TP63 PYCARD SCAF11 CHMP2B CASP4 CHMP4C NLRP1 PRKACA IL18 GSDMC ELANE BAX IRF2 GPX4 TNF CYCS GZMB PLCG1 TIRAP CASP1 CHMP4A GSDMD NLRP3 HMGB1 CHMP7 NOD1 TP53 CASP9 NLRP7 IL6

Column: 2035808.f1.docx-1-Gene
Genes (10): IL1B CASP5 NLRP7 PLCG1 GSDMA IL1A GSDMC ELANE NOD2 GZMB
